Paper: PMC10189292
Source: Rummagene, which extracts columns of genes from supplementary tables. Genes are given as human symbols even where the study used another organism, and not in the table's order.

Column: mmc1.docx-0-Gene
Caption: Multimedia component 1
Genes (6): FGF2, IL10, IL6, MMP13, NOS2, VCAM1
